Gene lists read by software from the paper's tables and supplementary files (Rummagene). Names were converted to human gene symbols, whatever the organism studied; row order is not kept.

Genes (12): ABCC8, DIS3L2, GSK3B, IRS2, LLGL1, MTOR, NF1, NF2, NFATC3, NFATC4, THRA, THRAP3
Column: medi-100-e28360-s001.docx-0-Gene

Paper: PMC8702289
